Paper: PMC7541432
Gene lists read by software from the paper's tables and supplementary files (Rummagene). Names were converted to human gene symbols, whatever the organism studied; row order is not kept.

Column: v1.xml-Table_1-Gene
Genes (14): CYBRD1 FECH FXN CUBN FLVCR1 FTMT CP HFE GLRX5 CD163 ACO1 APP ACO2 HEPH

Column: v1.xml-Table_1-Gene_1
Genes (14): LRP1 STEAP3 HMOX2 SLC48A1 HPX SLC11A1 SLC11A2 IREB2 TF SLC40A1 SLC25A37 TFRC PGRMC1 HMOX1

Column: v1.xml-Table_3-Unnamed_1
Genes (12): GLRX5 LRP1 HPX CYBRD1 FECH CUBN TF FXN ACO1 APP CP FTMT
